Source: Rummagene, which extracts columns of genes from supplementary tables. Genes are given as human symbols even where the study used another organism, and not in the table's order.

Genes (18): CCDC71, COMMD4, EIF2A, EP300, HIP1, LANCL1, OSBPL8, PMF1, POLR2C, SELENOT, SLC25A23, SLC35E1, SSR2, TGOLN2, TMED3, TSNAX, UBE2D3, VCL
Column: 41467_2020_15814_MOESM4_ESM.xlsx-RRM_del_MSI2-ADA-Unnamed_4
Caption: target genes marked by 5244 significant edit sites in the human AML cell line MOLM-**1**  Supplementary Data 1

Genes (20): CCDC71, COMMD4, EIF2A, HIP1, LANCL1, MAGOH, OSBPL8, PMF1, POLR1B, POLR2C, S100A4, SELENOT, SLC25A23, SSR2, TGOLN2, TMED3, UBE2D3, UTP14C, VCL, VPS4B
Column: 41467_2020_15814_MOESM4_ESM.xlsx-RRM_mut_MSI2-ADA-Unnamed_4
Caption: target genes marked by 5244 significant edit sites in the human AML cell line MOLM-**1**  Supplementary Data 1

Genes (51): ABCD3, ABHD2, AP2M1, API5, BPNT1, CAB39, CCDC71, CDCA7L, CNEP1R1, COMMD4, DDX6, EEF2K, EIF2A, EIF2S3, FLII, GNPNAT1, HIP1, HNRNPA3, HPS3, IBTK, INTS2, KCTD20, KIAA1143, LANCL1, LYRM7, MAGT1, MCM4, MRPL30, MRPS16, PGK1, PMF1, POLR2C, PPIP5K2, PRR11, RBMS1, RPS2, SCP2, SELENOT, SLC25A23, SSR2, SURF4, TENT2, TFAM, TMED3, TMEM219, TOMM20, TSNAX, UBA52, UBE2D3, VPS4B, ZMYM4
Column: 41467_2020_15814_MOESM4_ESM.xlsx-ADA_only-Unnamed_5
Caption: target genes marked by 5244 significant edit sites in the human AML cell line MOLM-**1**  Supplementary Data 1

Genes (783): ABCD3, ABHD13, ABHD14B, ABHD2, ABHD3, ABL1, ACADM, ACOT13, ACSL3, ACSS1, ADAMTS1, ADD2, ADGRA2, ADGRE2, ADH5, ADNP2, AEBP2, AFDN, AFF3, AGFG1, AGPAT3, AIDA, AIMP1, AKAP11, AKR1B1, AKT3, ALAD, ALDH18A1, ALDH1A3, ALDH5A1, ALG13, AMOTL1, ANAPC13, ANAPC16, ANAPC7, ANGEL1, ANKH, ANKIB1, ANKRD33B, ANKRD40, ANKS1A, AP1AR, AP4E1, AP5M1, APOBEC3C, APOL6, ARFGEF2, ARHGAP35, ARHGEF12, ARIH1, ARK2N, ARL1, ARLN, ARMCX3, ARMH3, ASB1, ASH1L, ATG4C, ATM, ATMIN, ATP11A, ATP2B4, ATP5MC3, ATP5MG, ATP6V0E1, ATR, ATXN1L, BANK1, BBX, BCAT1, BCL2, BCL2L11, BCL2L2, BDP1, BEX1, BICD2, BID, BMP8B, BRAP, BTBD7, BTG1, C11orf58, C14orf119, C1orf216, C1orf74, C21orf91, C3orf38, C5orf15, C5orf22, C5orf24, C6orf120, C6orf62, C6orf89, C8orf33, CA8, CAAP1, CALCOCO2, CAMKK2, CAMSAP1, CARD6, CCDC6, CCDC88A, CCL28, CCNB1IP1, CCNT1, CCNY, CCNYL1, CCP110, CCSAP, CD109, CD2AP, CDC5L, CDC73, CDK19, CDK2AP1, CEBPZOS, CENPF, CENPK, CEP170, CEP350, CES2, CFAP97, CHD2, CHRAC1, CHST11, CHURC1, CIP2A, CLCN3, CLEC16A, CLP1, CNN2, CNOT11, CNST, COG5, COMMD2, COMMD4, COMMD5, COMT, COX11, COX7A2L, COX7C, CPM, CPSF4, CRAMP1, CREB3L2, CREBL2, CRY1, CRYBG1, CST7, CTSS, CYBRD1, CYCS, CYTH3, DACH1, DBF4B, DBN1, DCAF10, DCAF13, DCAF16, DCP2, DCTPP1, DDX3Y, DDX60L, DEDD, DELE1, DESI2, DHRS7, DHX33, DICER1, DIP2B, DNAJC19, DNAJC21, DONSON, DOT1L, DPY19L1, DPY19L3, DPY19L4, DRC8, DSC2, DSCC1, DTWD1, DUSP14, DUSP22, DVL2, DVL3, DYM, DYNC1I2, DYNLL2, DYRK2, E2F3, EAF2, EDEM3, EEA1, EEF1A1, EIF1AX, EIF1AY, EIF2A, EIF2B1, EIF2S3, ELK3, ELK4, EMILIN2, ENOPH1, ENOX2, EPB41L3, EPDR1, EPS8, ERAP2, ERLEC1, ERO1A, ERO1B, ESYT2, ETNK1, ETS1, EXOC5, F11R, FAM13B, FAM199X, FAM217B, FAM8A1, FANCF, FANCI, FBLN1, FBXO11, FBXO28, FCF1, FDXR, FEM1A, FERRY3, FEZ2, FIRRM, FLT3, FLVCR1, FNTA, FOXJ3, FOXK2, FOXN3, FOXO3, FOXP2, FOXRED2, FUT4, GANC, GFPT1, GINS4, GIPC3, GLCCI1, GLUL, GMCL1, GMEB2, GNA12, GNB4, GNS, GOLM2, GOPC, GPI, GPN3, GPR107, GRB10, GSTCD, GTF3C4, GTPBP3, GYG1, HAPSTR1, HEATR5B, HECA, HENMT1, HERC1, HEXIM1, HINT1, HIP1, HIP1R, HMG20A, HNRNPA1L2, HNRNPH3, HOMER1, HOOK3, HOXA13, HPRT1, HS6ST2, HSF2, HSP90AA1, HYCC1, ICMT, IFT81, IGF2BP1, IL13RA1, ILRUN, IMMT, INPP4A, IP6K1, IPO7, IRF8, ITGA7, ITSN2, JADE2, JAG1, KANK2, KBTBD8, KCNQ3, KCNQ5, KCTD2, KCTD3, KDM1B, KDM5B, KIAA0232, KIAA1143, KIF20B, KIF2A, KIF3B, KLHL8, KMT5B, KRAS, LAMC1, LANCL1, LATS1, LDLRAD3, LGR4, LIG4, LMBR1, LMNA, LNPEP, LONP2, LPAR3, LPCAT2, LRP11, LRRC8A, LRRC8C, LTAP1, LYPLAL1, LYRM4, LYRM7, LYSMD2, LYST, LYZ, LZIC, MACO1, MANEA, MAP3K1, MAP4K4, MAP4K5, MAPK8, MAPKAPK5, MARS2, MBD6, MCTP1, MCUR1, MECR, MED12, MED17, MEF2A, MEIS2, MESD, METTL9, MEX3C, MGAT5, MIA2, MKKS, MLC1, MMADHC, MORN2, MOSPD2, MPRIP, MPZL1, MR1, MRE11, MRM2, MRPL30, MRPL42, MRPL47, MRPS10, MRPS16, MRRF, MRS2, MTM1, MTMR11, MTMR12, MYSM1, NAA25, NACC1, NADK2, NAE1, NANP, NBAS, NCAPG, NCAPH, NCKIPSD, NCOA3, NCR3LG1, NDUFA5, NECTIN2, NEMP1, NETO2, NEU3, NFATC1, NFIC, NFKBIB, NHLRC2, NIBAN1, NIPA1, NIPSNAP3A, NKAPD1, NME6, NOM1, NOTCH2, NREP, NRIP3, NSD2, NSD3, NSMCE4A, NSUN4, NT5DC3, NUDT15, NUDT16L1, NUDT21, NUFIP1, NUP43, NUP58, ONECUT2, ORC6, OSBPL1A, OSGIN2, OSTC, OTULIN, OTULINL, OXR1, OXSR1, PAQR8, PAXIP1, PCGF6, PCM1, PCMTD2, PCNX4, PDCD2, PDCD7, PDE4A, PDE7A, PDP2, PDPR, PDS5A, PDSS2, PDXDC1, PDZD7, PEX26, PGM2, PHC2, PHF10, PHF13, PHF20, PHF20L1, PHF3, PHIP, PHTF2, PI4K2A, PICALM, PIGC, PIGM, PIGW, PIK3AP1, PIM1, PIP4K2B, PITHD1, PLAG1, PLCB3, PLRG1, PLXNC1, PMF1, PMVK, PODXL, POGK, POLE3, POLQ, POLR1B, POLR2C, POM121C, POMP, POP5, PPIA, PPM1A, PPM1B, PPM1D, PPP2R5A, PPP2R5E, PRDM10, PRELID3B, PRKAR2B, PRKCI, PRKDC, PRNP, PROK2, PROSER2, PRRC2B, PRSS12, PSIP1, PSMB2, PSMC2, PTP4A1, PTPRJ, PTTG1, PUDP, PURA, PUS7L, PYCR2, PYGL, QKI, QSER1, R3HCC1L, RAB11FIP1, RAB27A, RAB29, RAB2B, RAB5A, RAB6B, RAB7A, RAD1, RALGAPB, RANBP6, RAP1GAP2, RAP2A, RB1, RBM12B, RBM5, RBMS1, RCAN1, RCBTB1, RCN2, RESF1, REXO5, RFC3, RFLNB, RFTN1, RFX2, RFX5, RFX7, RHOBTB3, RIC1, RIMOC1, RIT1, RLF, RMDN1, RMND5A, RNASEH2B, RNF10, RNF11, RNF111, RNF24, RPL13, RPL27A, RPL28, RPL31, RPL37, RPRD2, RPS23, RPS3A, RPS6KC1, RRM2B, RTCB, RTN4, RUMY2, RUMY4, RWDD1, RXFP1, RYBP, RYK, S100A4, S100PBP, SACS, SAMD4B, SART3, SATB1, SATB2, SCAMP5, SCD, SCRN3, SDC4, SEC24A, SEC63, SEL1L3, SERPINB1, SERPINB8, SETD7, SETDB2, SH3BGRL2, SH3GLB1, SH3PXD2A, SHCBP1, SHLD2, SHQ1, SIAH2, SINHCAF, SIRT1, SKIC3, SKP1, SLC25A19, SLC25A23, SLC25A30, SLC25A32, SLC25A40, SLC2A3, SLC30A1, SLC38A9, SLC39A10, SLC39A14, SLC39A3, SLC7A2, SLFN11, SMAD4, SMAP1, SMARCD1, SMC1A, SMG1, SMIM13, SNRNP27, SNRNP48, SNRPD1, SNX11, SOCS2, SPAST, SPG21, SPIN4, SPN, SPRED2, SPRYD7, SRI, SRP68, SRPK1, SRPRA, SSBP3, ST8SIA4, STAC3, STAMBP, STAR, STK38L, STMP1, STRADB, STRN, STYX, SUCO, SUDS3, SUMO2, SUN2, SYPL1, TADA2B, TAF4, TAF9B, TAOK1, TASOR, TATDN3, TBC1D13, TBC1D30, TBC1D4, TBC1D5, TCF12, TDP1, TEP1, TERF2, TERF2IP, TFCP2, TGFBR2, TGOLN2, THBD, THOC7, TIFA, TIMP2, TINF2, TLE4, TMEM167A, TMEM185B, TMEM219, TMEM243, TMEM245, TMEM258, TMEM267, TMEM62, TMEM97, TMF1, TNFRSF10D, TNFSF13B, TNKS, TOMM7, TOMM70, TP53BP2, TP53I11, TPGS2, TPRG1L, TRIM27, TRIM33, TRIM5, TRMT61B, TRUB1, TSEN34, TSPO, TTC19, TTC3, TTI1, TTLL5, TUBB, TXNDC17, TYW1, TYW3, UBA52, UBA6, UBE2D2, UBE2H, UBQLN2, UBTD2, UBXN7, UHMK1, UNC119B, UPF2, UQCRB, USP12, USP13, USP31, USP32, USP34, USP36, USP9X, UTP14C, UVRAG, VAMP2, VAMP7, VAT1L, VAV3, VCP, VGLL4, VPS13C, VPS37A, VRK2, WASF1, WDFY1, WDFY2, WDHD1, WDR41, WIPF2, WTAP, XPO5, XPO7, XPR1, XXYLT1, YTHDC2, YY1AP1, ZBED4, ZBTB11, ZBTB33, ZBTB44, ZBTB5, ZC3H13, ZCCHC3, ZDHHC17, ZDHHC2, ZFAND3, ZFAND5, ZKSCAN1, ZKSCAN8, ZMYM2, ZMYM4, ZMYND11, ZNF106, ZNF136, ZNF142, ZNF148, ZNF184, ZNF207, ZNF24, ZNF260, ZNF268, ZNF281, ZNF326, ZNF367, ZNF438, ZNF468, ZNF473, ZNF512, ZNF516, ZNF550, ZNF644, ZNF664, ZNF770, ZNF8, ZNF800, ZWILCH, ZXDC, ZZEF1
Column: 41467_2020_15814_MOESM4_ESM.xlsx-Overlap_MOLM13_and_LSC_targets-Overlapping_of_gene_targets_in_MOLM13_and_LSC
Caption: target genes marked by 5244 significant edit sites in the human AML cell line MOLM-**1**  Supplementary Data 1

Genes (1248): AAGAB, ABCC4, ABHD10, ABITRAM, ABRAXAS1, ACADSB, ACAP2, ACBD3, ACBD5, ACOX1, ACP3, ACSL4, ACTR2, ACTR3, ADAM10, ADAR, ADCY7, ADD1, ADD3, ADI1, ADK, ADO, ADSS2, AFF1, AGGF1, AGPAT5, AGPS, AKIRIN1, ALDH9A1, ALKBH8, AMD1, AMFR, ANGEL2, ANKRD13A, ANKRD28, ANO6, ANP32E, ANTXR2, ANXA4, ANXA5, ANXA7, AP1G1, AP2B1, AP2M1, AP3B1, AP3M1, AP3S1, APAF1, APBB1IP, APH1A, API5, APLP2, APOO, APP, APPL1, ARB2A, ARF1, ARF3, ARF4, ARF6, ARFGEF1, ARFIP1, ARHGAP11A, ARHGAP18, ARHGAP19, ARHGEF6, ARID1A, ARL2BP, ARL6IP1, ARL6IP5, ARL8B, ARMC1, ARMC10, ARNT, ARPC2, ARPP19, ARRB1, ARSB, ASAP1, ASB8, ASCC3, ASXL2, ATAD1, ATAD2, ATF2, ATF4, ATF6, ATG12, ATG4B, ATG5, ATP11B, ATP13A3, ATP1B3, ATP2A2, ATP6AP1, ATP6AP2, ATP6V0A1, ATP6V0A2, ATP6V1B2, ATP6V1C1, ATP6V1D, ATP6V1G1, ATP6V1H, ATP8B4, ATRN, ATRX, ATXN10, ATXN7L3B, AZI2, AZIN1, B2M, B3GALNT2, B4GALT1, BAG1, BAG2, BAG4, BAG5, BAZ1B, BAZ2B, BCAP29, BCAS2, BCKDHB, BCL2L13, BCLAF1, BDH1, BFAR, BIRC2, BLCAP, BLOC1S6, BNIP3L, BPNT1, BPNT2, BRD3, BTAF1, BTBD1, BTF3L4, BTG2, BZW1, C1QBP, CAB39, CALM1, CALM2, CALU, CANX, CAPRIN1, CAPZA1, CASP2, CASP8AP2, CAST, CAT, CBFB, CBL, CBLL1, CBX1, CBX3, CBX5, CCAR1, CCDC25, CCDC43, CCDC47, CCDC50, CCDC71, CCDC91, CCDC97, CCNB1, CCND2, CCND3, CCNE2, CCNI, CD164, CD33, CD44, CD47, CD53, CDC25B, CDC27, CDC42, CDC42SE2, CDC50A, CDC7, CDCA4, CDCA7L, CDIP1, CDK2, CDK6, CEBPG, CELF1, CELF2, CENPH, CENPL, CEP20, CEP55, CEP57, CEP70, CERS6, CETN2, CGGBP1, CHAMP1, CHEK1, CHMP1B, CHMP2B, CHORDC1, CHP1, CHSY1, CHUK, CIPC, CISD1, CITED2, CIZ1, CKAP2, CKAP5, CLIC4, CLIP1, CLN5, CLNS1A, CLSTN1, CMPK1, CMTM7, CNBP, CNEP1R1, CNIH4, CNOT1, CNOT6, CNOT6L, CNPPD1, COG6, COMMD9, COPS2, COPS4, COPS8, COPZ1, COX15, CPD, CPSF6, CPT1A, CRCP, CREB1, CRKL, CRLF3, CRNKL1, CRYZ, CSDE1, CSGALNACT2, CSTF2T, CTBP1, CTDSP1, CTDSPL2, CTSB, CTSC, CUL4A, CUL4B, CUL5, CXCR4, CYB561A3, CYB561D2, CYB5B, CYB5R3, CYRIB, DAP, DARS2, DAZAP2, DBNL, DCAF12, DCAF7, DCK, DCP1A, DCPH1, DCTN4, DCTN5, DCUN1D1, DDA1, DDB1, DDHD2, DDIAS, DDX17, DDX19A, DDX21, DDX3X, DDX5, DDX6, DEK, DFFA, DFFB, DHFR, DHX15, DHX35, DHX40, DLD, DLST, DNAJB6, DNAJC10, DNAJC3, DNAJC5, DNAJC8, DPF2, DPYSL2, DR1, DRAM1, DRAM2, DSTN, DTL, DTX3L, E2F4, EAF1, ECT2, EDC3, EDEM1, EEF1E1, EEF2K, EFCAB14, EFHD2, EFR3A, EIF2AK2, EIF2S1, EIF3A, EIF4B, EIF4E, EIF4EBP2, EIF4ENIF1, EIF4G2, EIF4G3, EIF4H, EIF5, EIF5B, ELAVL1, ELF2, ELMOD2, ELOA, ELOC, ELOVL5, EMB, ENSA, ENY2, EP300, EP400, EPB41, EPB41L2, EPS15, ERAP1, ERI1, ERI2, ERLIN2, ERMP1, ERP44, ESCO2, ESYT1, ETV5, EVI2A, EXOC4, EXTL2, EYA3, FAF2, FAM107B, FAM111A, FAM114A2, FAM133B, FAM53B, FAM76B, FAM91A1, FANCD2, FAR1, FBXO34, FBXO38, FBXO9, FBXW11, FBXW2, FEN1, FIGNL1, FKBP5, FLOT2, FNDC3A, FOXN2, FTO, FUBP1, FUBP3, FYTTD1, G2E3, GABARAPL2, GABPA, GALNT1, GALNT7, GAPVD1, GAS7, GATC, GET1, GGA2, GGPS1, GHITM, GINS1, GINS3, GIT2, GLO1, GLS, GLTP, GLUD1, GMFB, GNA13, GNAI3, GNAQ, GNB1, GNL3L, GNPNAT1, GNPTAB, GOLT1B, GOSR1, GPALPP1, GPCPD1, GPD1L, GPKOW, GRPEL2, GRSF1, GSK3B, GSPT1, GSR, GTF2A1, GTF2A2, GTF2E1, GTF2E2, H2AZ2, H3-3B, H6PD, HACD2, HACD3, HAUS2, HAUS5, HAUS6, HBS1L, HCFC1, HCK, HDGF, HDHD2, HECTD1, HELZ, HES6, HIBADH, HIF1AN, HIGD1A, HINT3, HIPK1, HIPK3, HLTF, HMGB2, HMGCR, HNRNPA0, HNRNPA1, HNRNPA2B1, HNRNPA3, HNRNPC, HNRNPD, HNRNPDL, HNRNPR, HNRNPU, HNRNPUL2, HPS3, HSBP1, HSDL1, HSDL2, HSPA13, HSPA14, HSPA4, HSPA9, HYOU1, IARS2, IBTK, IDE, IFNAR2, IGF2BP3, IKZF1, IKZF5, IL17RA, IL1RAP, ILF3, INPP5D, INSIG1, INTS13, INTS2, INTS7, IPO5, IPO9, IQGAP1, IREB2, IRF2BP2, ISCA1, ITCH, ITGB1, ITM2B, JKAMP, KANSL3, KAT6A, KBTBD2, KCNE3, KCTD10, KCTD20, KCTD5, KCTD9, KDELR1, KDM5A, KDSR, KIDINS220, KIF11, KIF5B, KLHDC10, KMT5A, KNL1, KPNA1, KPNA3, KPNA4, KPNA6, KRIT1, LAMP2, LAMTOR5, LAPTM4B, LAPTM5, LARP4, LAT2, LBR, LCP1, LEPROT, LGALS8, LIMS1, LIN7C, LIN9, LLPH, LMAN1, LMBRD1, LMNB2, LNPK, LPGAT1, LPXN, LRPAP1, LRPPRC, LRRC20, LRRC57, LRRC58, LRRC59, LRRC8D, LSM12, LSM14A, LSM4, LSM5, LSM8, LYRM2, LYSMD3, MAEA, MAGT1, MAP1LC3B, MAP2K4, MAP3K20, MAPK1, MAPK14, MAPK1IP1L, MAPKAP1, MAPKAPK3, MARCKSL1, MARK2, MATR3, MAU2, MAVS, MBD2, MBD4, MBNL1, MBP, MCFD2, MCM4, MCMBP, MCU, MDM2, MEAF6, MED20, MED21, MED4, MED8, MED9, MEF2C, MEIS1, METAP1, METAP2, METTL21A, MFAP3, MGA, MGST1, MIB1, MICU2, MIER1, MIMS1, MINPP1, MIOS, MIS18BP1, MKLN1, MKNK1, MKRN1, MKRN2, MLEC, MLLT10, MMGT1, MMS22L, MOCS2, MORF4L1, MPC2, MPP1, MRPL17, MRPL19, MRPL50, MRPS14, MRPS35, MSL2, MSN, MTAP, MTDH, MTF2, MTHFD2, MTMR2, MTMR6, MTO1, MTR, MXI1, MYADM, MYB, MYNN, MZT1, N4BP2L2, NAA50, NAB1, NAMPT, NAP1L1, NAP1L4, NARS1, NBN, NBR1, NCAM1, NCAPD3, NCBP2, NCBP3, NCOA4, NCOR1, NDFIP1, NDFIP2, NDRG1, NDRG3, NDUFA10, NDUFAF4, NECAP1, NEK4, NEK7, NEK9, NFATC3, NFX1, NFYB, NIFK, NIN, NIPSNAP1, NKIRAS2, NLN, NMD3, NNT, NOC3L, NOL10, NOLC1, NONO, NOP14, NPEPPS, NPL, NPLOC4, NPTN, NR3C1, NRAS, NRG4, NSD1, NSF, NSMCE3, NT5C2, NT5DC1, NUCB1, NUCKS1, NUDCD2, NUDT19, NUDT4, NUDT5, NUFIP2, NUMB, NUP153, NUP210, NUP214, NUP62, NUP98, NUS1, NXT1, NXT2, OAZ2, OBI1, ODF2, OPA1, ORAI3, OSBPL8, OSBPL9, OSTF1, OSTM1, OTUD4, OTUD6B, OXCT1, PABIR2, PAFAH1B1, PAFAH1B2, PAICS, PAIP2, PAK1, PAK2, PANK3, PAPOLA, PARP1, PATL1, PATZ1, PBK, PBRM1, PCLAF, PCMT1, PCTP, PCYOX1, PDAP1, PDCD4, PDCD6, PDCD6IP, PDCL, PDE12, PDK1, PDS5B, PEBP1, PEX11B, PEX19, PEX5, PFAS, PGK1, PGM3, PGRMC1, PHACTR4, PHF5A, PHF6, PHF8, PHKA2, PI4K2B, PIGK, PIGN, PIK3CG, PIK3R1, PIP5K1A, PITPNA, PJA2, PKM, PLAGL2, PLEKHA2, PLEKHB2, PLEKHF2, PLIN2, PLPBP, PMAIP1, PNPO, POFUT1, POGLUT1, POLDIP2, POLH, POLR1A, POLR1D, POLR1F, POLR2K, PPA1, PPAT, PPHLN1, PPIL2, PPIP5K2, PPP1CB, PPP1R12A, PPP1R15B, PPP1R8, PPP2CB, PPP2R2A, PPP2R5C, PPP3CB, PPP3R1, PPP4R3A, PPP4R3B, PPP6C, PPP6R3, PPT1, PRC1, PRCP, PRDX1, PRDX2, PREPL, PRKAA1, PRKACB, PRKAR1A, PRKAR2A, PRKCB, PRKD3, PRKRA, PRMT3, PRPF38B, PRPF4, PRPS1, PRR11, PRRC1, PRRC2C, PRUNE1, PSEN1, PSMD11, PSME3, PSME3IP1, PSMF1, PTBP3, PTEN, PTGR3, PTP4A2, PTPN1, PTPN11, PTPRA, PTPRC, PTTG1IP, PUM1, PUM2, PUS7, QDPR, QPCTL, QSOX1, RAB10, RAB11A, RAB14, RAB18, RAB1A, RAB21, RAB2A, RAB31, RAB3D, RAB3GAP1, RAB3GAP2, RAB5C, RAB6A, RAB8B, RABIF, RABL3, RAC1, RACGAP1, RAD18, RAD21, RAD23B, RAD50, RAD51AP1, RALB, RANBP2, RAP1B, RAP1GDS1, RAP2C, RAPGEF6, RASSF5, RBBP4, RBBP5, RBL2, RBM12, RBM14, RBM18, RBM27, RBM3, RBM8A, RBMX, RBPJ, RCHY1, RCOR1, RCSD1, RDX, RECQL, REEP5, RER1, REST, RETREG2, RETREG3, RFC1, RFWD3, RHBDD1, RHNO1, RHOA, RIF1, RIGI, RIOK3, RLIM, RNF114, RNF13, RNF14, RNF141, RNF146, RNF187, RNF2, RNF34, RNF38, RNF6, RNGTT, RP2, RPA1, RPAP2, RPL15, RPL22, RPL32, RPP14, RPRD1A, RPRD1B, RPS3, RRAGA, RREB1, RRM2, RRP1B, RSL24D1, RSPRY1, RSRC1, RSRC2, RTF1, RTN3, RUNX3, RWDD2B, SACM1L, SAR1A, SAT1, SBNO1, SCAF11, SCAMP1, SCARB2, SCOC, SCP2, SDCBP, SDE2, SDHC, SEC22B, SEC23A, SEC23B, SEC62, SEH1L, SEL1L, SELENOF, SELENOI, SELENON, SELENOS, SELENOT, SEPHS1, SERBP1, SERINC1, SERINC3, SERP1, SERTAD2, SESN1, SET, SETD5, SF1, SF3A1, SF3B3, SFXN1, SFXN3, SGPL1, SH3BGRL, SH3BGRL3, SH3BP2, SH3KBP1, SHMT2, SHOC2, SIKE1, SKA2, SKAP2, SKP2, SLAIN2, SLC16A1, SLC17A5, SLC17A9, SLC25A12, SLC25A15, SLC25A36, SLC30A5, SLC30A6, SLC31A1, SLC33A1, SLC35A4, SLC35A5, SLC35B2, SLC35B4, SLC35E1, SLC35F6, SLC36A4, SLC38A1, SLC39A6, SLC39A9, SLC66A3, SLC6A6, SLC71A1, SLC7A1, SLC9A8, SLF1, SLF2, SLTM, SLU7, SMAD2, SMARCA2, SMARCA5, SMARCC1, SMARCD2, SMARCE1, SMC2, SMC5, SMIM15, SMIM7, SMNDC1, SNAP23, SNAP29, SNAPC3, SNAPIN, SNRNP200, SNRPE, SNW1, SNX1, SNX10, SNX12, SNX27, SNX3, SNX5, SNX6, SOAT1, SOCS4, SOD2, SON, SP1, SP3, SPC25, SPCS1, SPCS2, SPCS3, SPIN1, SPTLC2, SPTSSA, SPTY2D1, SQSTM1, SREK1, SREK1IP1, SRGN, SRP14, SRP72, SRP9, SRPRB, SRSF1, SRSF2, SRSF7, SS18, SSR1, SSR2, SSR3, ST13, STARD4, STAT6, STAU1, STAU2, STIL, STIM1, STK17B, STK26, STK4, STMN1, STOM, STRAP, STT3A, STX6, STXBP5, SUB1, SUGT1, SUMO3, SURF4, SUZ12, SWAP70, SYNCRIP, SYVN1, SZRD1, TAB2, TACC1, TAF1, TAF13, TAF2, TARDBP, TAX1BP1, TBL1XR1, TCEA1, TCF24, TDG, TENT2, TES, TET3, TFAM, TFRC, TGFBR1, THUMPD1, TIPIN, TIPRL, TM7SF3, TM9SF3, TMBIM1, TMCO1, TMED10, TMED3, TMED4, TMED7, TMEM106C, TMEM123, TMEM127, TMEM161B, TMEM164, TMEM167B, TMEM183A, TMEM209, TMEM216, TMEM230, TMEM248, TMEM33, TMEM38B, TMEM39A, TMEM41B, TMEM59, TMEM69, TMOD3, TMPO, TMX1, TMX3, TNPO1, TOB2, TOLLIP, TOMM20, TOMM34, TOP1, TOPORS, TOR1AIP2, TOX4, TPD52, TPD52L2, TPM4, TPP1, TPX2, TRA2A, TRAM1, TRAPPC6B, TRIM13, TRIM14, TRIM25, TRIM35, TRIM59, TRMT1L, TRMT2B, TRPM7, TSEN15, TSFM, TSLIG3A, TSN, TSNAX, TSPYL1, TSR2, TUBGCP3, TVP23B, TXNRD1, U2SURP, UBA2, UBA3, UBAP2, UBASH3B, UBE2A, UBE2B, UBE2D1, UBE2D3, UBE2E1, UBE2E3, UBE2G1, UBE2I, UBE2J1, UBE2K, UBE2N, UBE2Q2, UBE2R2, UBE2T, UBE2Z, UBE4A, UBFD1, UBIAD1, UBN1, UBQLN1, UBXN2A, UBXN2B, UCHL5, UFL1, UGGT1, UGP2, UMAD1, UMPS, UPF3B, URI1, USP1, USP10, USP14, USP15, USP25, USP33, USP47, USP8, UTP15, VAPA, VBP1, VCF1, VCL, VDAC1, VEZF1, VHL, VIPAS39, VKORC1L1, VMA21, VPS26A, VPS35, VPS4B, VTA1, VTI1A, WASF2, WASHC4, WDR26, WDR36, WDR4, WDR5, WDR76, WDR77, WDR82, WDR89, WEE1, WIPF1, WNK1, XPO4, XTBD1, YEATS4, YTHDC1, YWHAB, YWHAG, YWHAQ, YWHAZ, ZBTB1, ZBTB7A, ZC3H11A, ZC3HAV1, ZCCHC10, ZDHHC20, ZDHHC6, ZFAND1, ZFP36L2, ZFR, ZHX1
Column: 41467_2020_15814_MOESM4_ESM.xlsx-Overlap_MOLM13_and_LSC_targets-Unnamed_1
Caption: target genes marked by 5244 significant edit sites in the human AML cell line MOLM-**1**  Supplementary Data 1

Paper: PMC7181745 (part 2 of 2)
